Paper: PMC12320140
Gene lists read by software from the paper's tables and supplementary files (Rummagene). Names were converted to human gene symbols, whatever the organism studied; row order is not kept.

Column: dddt-19-6553.nxml-Table_2-Antibody
Genes (11): DDIT3 CDK2 YAP1 GAPDH STK3 PCNA CDK4 COL1A1 LATS1 MST1 BCL2

Column: dddt-19-6553.nxml-Table_3-Species
Genes (6): COL1A1 YAP1 GAPDH IL6 CCN2 ANKRD1
